Paper: PMC7390347
Source: Rummagene, which extracts columns of genes from supplementary tables. Genes are given as human symbols even where the study used another organism, and not in the table's order.

Column: pone.0233814.s002.xlsx-LD_vs_Ctrl有无差异分析-Gene_Name
Caption: Differentially expressed proteins.(XLSX)  Click here for additional data file
Genes (114): AACS, AARS2, AFDN, AGO3, AHCTF1, AMDHD2, APAF1, ARL6IP4, ATG4B, C19orf25, C8orf82, CAND1, CANT1, CCZ1, CD55, CDC73, CDKN1A, CES2, CLIC2, CNIH1, CNOT10, CNOT8, CPS1, CPT2, DAGLB, DCK, DPY19L1, EIF4A1, FBLN2, FMR1, FNTA, FUT8, GLS, GLYR1, GNPAT, GTF2B, HTATSF1, IL6ST, IMPACT, ITCH, IWS1, KIAA2013, LPCAT1, LTV1, MAPK7, MASP1, MED20, MGAT2, MICOS10-NBL1, MLH3, MMADHC, MRPS15, MRPS35, MRRF, MTMR6, MTR, NDUFAF3, NIPA2, NRBF2, NUP214, PARP12, PCM1, PDE1A, PDPN, PDPR, PHYKPL, PI16, PPP1CC, PPP3CC, PSG5, PTPN2, PTS, PZP, RAB6D, RALGPS2, RIOK1, RIPK3, RTL8A, SDAD1, SEC23B, SELENOO, SIN3A, SLC2A1, SLC38A10, SLC39A11, SMAD4, SMCHD1, SMTN, SNTB1, SNW1, SNX29, SRXN1, STC2, TMEM41B, TOMM20, TOR1B, TRAF6, TRAFD1, TRAPPC4, TRIM3, TRIM38, TSPYL5, TTC21B, TTC27, TTC4, TXNDC15, UBXN6, USP25, USP9Y, WDR36, XPO4, YME1L1, YPEL5, ZC3H7A

Column: pone.0233814.s002.xlsx-HD_vs_Ctrl有无差异分析-Gene_Name
Caption: Differentially expressed proteins.(XLSX)  Click here for additional data file
Genes (387): AAR2, AARS2, AASDHPPT, ABCB6, ABCD1, ABHD2, ABHD4, ACE, ACKR3, ACSS3, ADAMTSL1, ADGRL2, ADISSP, AFDN, AGO3, AKR1C2, ALDH1B1, ALDH6A1, AMDHD2, AMPD3, ANAPC11, ANAPC7, ANGPTL4, ANTXR1, AP1S2, AP2S1, APAF1, APIP, ARC, ARL6IP4, ARMCX2, ARPIN, ASAP3, ASNSD1, ATG5, ATP5MC3, ATXN3, ATXN7L3B, AUP1, BAZ1B, BNIP3, BORCS5, BRD3, BRIX1, BSDC1, C19orf25, C1GALT1C1, CASK, CAST, CBLB, CCL26, CD55, CD68, CDC26, CDC34, CDH11, CDK17, CDK5, CDKN1A, CDKN1C, CEMIP2, CEP41, CES2, CFDP1, CFH, CGAS, CHMP4A, CHPF2, CIRBP, CLEC11A, CLIC2, CLN6, CLUH, CMC1, CMC4, CMTR1, CNGB3, CNIH1, CNOT3, CNPY3, COG1, COG5, COL4A2, COMMD5, CPT2, CRIM1, CRNKL1, CRYAB, CSF1, CSGALNACT2, CSNK1D, CTNNA2, CTTNBP2NL, CUX1, DAGLB, DARS2, DBN1, DCAF7, DCK, DCUN1D5, DDA1, DDX39A, DHCR24, DHX38, DKK1, DLGAP4, DNAJC21, DNMT1, DPCD, DPY19L1, DTD1, EFR3A, EIF2D, EIF4A1, ELN, EMC10, EPN2, ERCC6, EXOC1, EXOC2, EXOSC4, EXOSC6, EXOSC7, FBLN1, FBLN2, FBLN5, FLNA, FLYWCH2, FOCAD, FXN, GADD45B, GALE, GDF15, GEM, GET4, GGA1, GGACT, GGCX, GGPS1, GIT1, GJA8, GK, GLRX5, GLYR1, GNB1, GNL2, GPC6, GPN1, GSK3A, H1-1, H2BC3, H3C15, HABP2, HAPLN3, HCCS, HERPUD1, HLA-E, HNRNPD, HNRNPLL, HSPA12A, HSPA14, HSPBP1, HYCC1, ICMT, ID3, IFI27, IFRD1, IK, IL11, IL6ST, IMPDH1, INPP5K, IPO4, IRF2BP2, IRF3, ISCU, JMJD6, JUN, JUND, KCTD10, KCTD5, KEAP1, KIAA2013, KIRREL1, KLC4, KLF6, LEPROTL1, LHPP, LIMS2, LOXL3, LTBP1, MALT1, MAN1B1, MAP2K4, MAPK9, MASP1, METTL26, MFAP1, MFF, MFN1, MGAT2, MIA2, MICAL2, MINPP1, MKI67, MLF2, MMADHC, MNAT1, MOAP1, MORF4L1, MPP2, MRPL16, MRPL4, MRPL57, MRPL9, MRPS15, MRPS16, MRPS25, MRPS35, MSH2, MTPAP, MVD, NAGA, NCAPG, NCOA4, NDFIP1, NDUFA11, NDUFAB1, NDUFAF3, NEGR1, NHP2, NIF3L1, NIPA2, NKRF, NOC3L, NOL11, NOSTRIN, NT5DC1, NUP43, OLFML2B, OLFML3, OS9, OSMR, OTULIN, OXA1L, OXR1, P4HA1, PACSIN3, PAK1, PAPPA, PARD3B, PARP14, PARP9, PCDHGC3, PCM1, PCYT2, PDLIM3, PDS5A, PEG10, PFKFB3, PGP, PHLDA3, PHYKPL, PICALM, PIGS, PLAT, PLEC, PLK2, PLPBP, PLSCR3, PLTP, POLDIP2, POLE3, PPP1R12C, PPP1R14B, PPP1R21, PPP3CB, PRELP, PSG5, PTGS2, PTPN9, PUS7, QTRT1, RAB2B, RAB30, RAB3D, RAB6D, RABGEF1, RAC2, RAF1, RALGPS2, RFC4, RIPK3, RNF149, RPF2, RPL7L1, RPRD1A, RRAD, RRBP1, RRP1B, RSAD2, RTL8A, SAFB2, SBF1, SCARA3, SCO2, SDCBP, SEC23B, SEH1L, SELENOO, SEPTIN7, SERPINI1, SESN2, SHOC2, SIN3A, SIRT5, SLC16A7, SLC25A25, SLC27A1, SLC2A1, SLC31A1, SLC38A10, SLC38A2, SLC3A2, SLU7, SMCHD1, SMNDC1, SNTB1, SOAT1, SPAG9, SPR, SRXN1, STAMBP, STARD7, STC2, STX16, STX6, SUPV3L1, TBC1D10B, TBC1D22A, TBC1D24, TBC1D8B, TCEAL3, TCEAL9, TCERG1, TFPI, TFPI2, TMEM179B, TMEM209, TMEM237, TMEM59, TMUB1, TNFRSF10D, TNFSF9, TNS2, TRAFD1, TRAPPC12, TRIM32, TRIM33, TRIM38, TRIM4, TSC22D1, TSC22D4, TST, TTC21B, TXNL4A, UBE2S, UBE3A, UBL7, UFSP2, ULBP3, UPP1, USP10, VIPAS39, VPS25, VPS33B, VPS36, VPS51, WBP11, XPO4, XPO5, XRCC1, YIPF5, ZC3H11A, ZFAND2A, ZGRF1, ZNF34

Column: pone.0233814.s002.xlsx-HD_vs_LD有无差异分析-Gene_Name
Caption: Differentially expressed proteins.(XLSX)  Click here for additional data file
Genes (401): AACS, AAR2, AASDHPPT, ABAT, ABCB6, ABCD1, ABHD2, ABHD4, ACE, ACKR3, ACSS3, ADAMTSL1, ADGRL2, ADISSP, ALDH1B1, ALDH6A1, ALG1, AMPD3, ANAPC11, ANAPC7, ANGPTL4, ANTXR1, AP1S2, AP2S1, APIP, APOL1, ARC, ARMCX2, ARPIN, ASAP3, ASNSD1, ATG2B, ATG4B, ATL2, ATP5MC3, ATXN3, ATXN7L3B, AUP1, BAIAP2, BAZ1B, BNIP3, BORCS5, BRIX1, BSDC1, C1GALT1C1, C8orf82, CADM1, CANT1, CARD11, CASK, CCL26, CCZ1, CD2BP2, CD68, CDC34, CDC42EP4, CDH11, CDK17, CDK5, CDKN1C, CEP41, CFDP1, CFH, CGAS, CHMP4A, CIRBP, CLCC1, CLEC11A, CLN6, CLUH, CMC1, CMC4, CNOT10, CNPY3, COG1, COG5, CPQ, CPS1, CPSF2, CRIM1, CRNKL1, CRYAB, CSF1, CSGALNACT2, CSTF1, CTNNA2, DARS2, DBN1, DCAF7, DCUN1D5, DDX39A, DHRS3, DHX38, DIRAS1, DLGAP4, DNAJB2, DNMT1, DPCD, DPF2, DTD1, EFEMP2, EFR3A, EHHADH, EIF2D, ELN, ENOPH1, EPN2, ERCC6, EXOC2, EXOG, EXOSC4, EXOSC6, EXOSC7, EXOSC8, FLNA, FLYWCH2, FNTA, FOCAD, FUT8, FXN, GADD45B, GALE, GDF15, GEM, GET4, GGA1, GGCX, GGPS1, GGT7, GIT1, GJA8, GK, GLRX5, GNB1, GNL2, GPC6, GPN1, GSK3A, H1-1, H2AC12, H2BC3, H3C15, HABP2, HAPLN3, HARS2, HAS2, HCCS, HERPUD1, HLA-E, HNRNPD, HNRNPLL, HSPA12A, HSPA14, HSPBP1, HTATIP2, HYCC1, ICMT, ID3, IFI27, IFRD1, IFT25, IGFBP6, IK, IL11, IMPACT, IMPDH1, INPP5K, INPPL1, IPO4, IRF2BP2, IRF3, ISCU, ITCH, ITPRID2, IWS1, JMJD6, JUN, JUND, KCTD10, KCTD5, KEAP1, KIRREL1, KLC4, KLHL21, KRTCAP2, LCMT1, LEPROT, LEPROTL1, LGALS8, LHPP, LIMS1, LIMS2, LMBRD1, LMNA, LOXL3, LSM1, LSM5, LTBP1, LTV1, MALT1, MAN1B1, MAP2K4, MAPK7, MAPK9, MAPRE3, MBLAC2, MED20, METTL26, MFAP1, MFF, MFN1, MICAL2, MICOS10-NBL1, MINPP1, MKI67, MLH3, MNAT1, MOAP1, MPP2, MRPL4, MRPL57, MRPL9, MRPS25, MRRF, MSH2, MSMO1, MTMR6, MTPAP, MTR, MTX3, NAGA, NAGLU, NCAPG, NDFIP1, NDUFA11, NDUFAB1, NEDD1, NEGR1, NELFA, NELFCD, NFATC4, NHP2, NIF3L1, NKRF, NLE1, NOC3L, NOL11, NOSTRIN, NT5DC1, NUP214, NUP43, OAS2, OCRL, OLFML2B, OLFML3, OSMR, OSTM1, OTULIN, OXA1L, OXR1, P4HA1, PAPPA, PARD3B, PARP14, PARP9, PBK, PCDHGC3, PCYT2, PDPN, PDS5A, PDS5B, PEG10, PHLDA3, PI16, PICALM, PIGS, PLAT, PLEC, PLK2, PLPBP, PLSCR3, PLTP, PLXNA1, POLDIP2, POLE3, POLR2M, PPP1CC, PPP1R12C, PPP1R14B, PPP3CB, PPP3CC, PPP4R2, PPP6R2, PRELP, PTGES2, PTPN2, PTPN9, PTS, PUS7, QTRT1, RAB30, RAB3D, RABGEF1, RAC2, RAF1, RFC4, RHBDF1, RHOB, RNF149, RPRD1A, RRAD, RRM2, RSAD2, S100A8, SAFB2, SCARA3, SCO2, SDAD1, SDCBP, SEH1L, SFT2D2, SHMT1, SHOC2, SIAE, SIRT5, SLC16A7, SLC25A25, SLC31A1, SLC3A2, SLC66A2, SLU7, SMAD4, SMNDC1, SMTN, SNRNP40, SP3, SPAG9, SPR, STAMBP, STARD7, STBD1, STX16, STX2, STX6, SUPV3L1, TBC1D10B, TBC1D8B, TCEAL3, TCEAL9, TCERG1, TFPI, TFPI2, TMEM179B, TMEM237, TMEM41B, TMEM50A, TMEM59, TMUB1, TNS2, TOMM20, TRAPPC12, TRIM3, TRIM32, TRIM33, TSC22D1, TSC22D4, TSPAN31, TSPYL5, TSR2, TST, TTC4, TXNL4A, TYMS, UBE2F, UBE2S, UBL7, UBXN6, UFSP2, ULBP1, ULBP3, UPP1, USE1, USP10, USP25, USP9Y, VIPAS39, VPS25, VPS33B, VPS36, VPS41, VPS51, XRCC1, YIPF5, YME1L1, YPEL5, ZC3H11A, ZC3H7A, ZFAND2A, ZFP36L2, ZGRF1, ZNF34
